Paper: PMC12322721
Source: Rummagene, which extracts columns of genes from supplementary tables. Genes are given as human symbols even where the study used another organism, and not in the table's order.

Column: j_nanoph-2024-0236_suppl_001.pdf-2-Unnamed_3
Genes (10): OASL AREG C1R TLR8 GNB1 GNAS RHOA FOS MAPK8 RPS6KA5

Column: j_nanoph-2024-0236_suppl_001.pdf-2-Unnamed_9
Genes (10): CFL1 FOS RPS6KA5 GNAS MMP3 NOS2 GNB1 MAPK3 OASL RAF1

Column: j_nanoph-2024-0236_suppl_001.pdf-6-Unnamed_1
Genes (10): IFNA1 C6 CCL11 C9 TLR5 TLR8 PTGER1 CYSLTR1 ALOX12 MASP2

Column: j_nanoph-2024-0236_suppl_001.pdf-6-Unnamed_5
Genes (10): C7 ALOX12 MBL2 TBXA2R IFNB1 C6 MASP2 IL5 CYSLTR1 CCL11
